Gene lists read by software from the paper's tables and supplementary files (Rummagene). Names were converted to human gene symbols, whatever the organism studied; row order is not kept.

Genes (21): AKR1B1, BCL2, BCL2L1, BIRC2, BIRC5, CDC37, CFLAR, COL4A4, COL7A1, FLT1, FNDC3B, JUN, KDR, MMP1, MMP2, MMP9, PTGS2, RELA, TIMP1, TIMP2, VEGFA
Column: BMRI2022-1948657.nxml--Drug_name
Caption: targets the MYC gene. We then analyzed and summarized the corresponding targets of celastrol (**Table 3**)  Summary of celastrol informationTripterineVEGFAMOL003186BCL2BCL2L1FLT1KDRMMP9JUNPTGS2BIRC5BIRC2CFLARAKR1B1CDC37MMP2TIMP1TIMP2MMP1MYCFNDC3BCOL7A1COL4A4RELA

Paper: PMC8820907
